Gene lists read by software from the paper's tables and supplementary files (Rummagene). Names were converted to human gene symbols, whatever the organism studied; row order is not kept.

Genes (29): PDE4D MSMO1 OVCH1 LDLR MVK SYNM HMGCS1 MLXIPL ADGRG2 SCD FASN LBHD1 NNAT IGF1 STARD4 FADS1 RIPOR3 ID1 APOD HAS2 CD36 UCP2 INSIG1 MVD IGF2 C7 DHCR7 FADS2 FLACC1
Column: iovs-64-7-28_s001.pdf-0-Unnamed_0
Caption: data were analyzed using CytExpert software. The antibodies for flow cytometry were listed in **Supplementary Table S1**  Supplement 1

Genes (28): HAS2 SYNM STARD4 RIPOR3 IGF1 MLXIPL INSIG1 LBHD1 LDLR FADS1 UCP2 SCD IGF2 FASN C7 ADGRG2 DHCR7 PDE4D MVD HMGCS1 FADS2 FLACC1 CD36 MVK NNAT APOD MSMO1 OVCH1
Column: iovs-64-7-28_s001.pdf-0-Unnamed_1
Caption: data were analyzed using CytExpert software. The antibodies for flow cytometry were listed in **Supplementary Table S1**  Supplement 1

Paper: PMC10281061
